Paper: PMC13750066
Source: Rummagene, which extracts columns of genes from supplementary tables. Genes are given as human symbols even where the study used another organism, and not in the table's order.

Column: pr6c00445_si_002.pdf-0-Assay_name
Genes (23): ADA, ANXA1, AREG, ARTN, AXIN1, CCL11, CCL13, CCL19, CCL2, CCL20, CCL23, CCL25, CCL28, CCL3, CCL4, CCL7, CCL8, CD207, CX3CL1, CXCL5, CXCL6, NGF, TXLNA

Column: pr6c00445_si_002.pdf-0-Gene_name
Genes (26): ADA, ADAM8, ADAMTS15, ANXA1, AREG, ARTN, AXIN1, CCL11, CCL13, CCL19, CCL2, CCL20, CCL23, CCL25, CCL28, CCL3, CCL4, CCL7, CCL8, CD207, CX3CL1, CXCL5, CXCL6, NGF, NT5E, TXLNA

Column: pr6c00445_si_002.pdf-1-CXCL9
Genes (24): CA9, CCN1, CD160, CD27, CD48, CD70, CDCP1, CDKN1A, CEACAM1, CEACAM5, CPE, CRNN, CST5, CTSV, CXCL10, CXCL11, CXCL13, DLL1, DNER, EPHA2, ESM1, FADD, FCRLB, S100A12

Column: pr6c00445_si_002.pdf-1-CXCL9_1
Genes (28): CA9, CASP8, CCN1, CCN4, CD160, CD27, CD48, CD70, CDCP1, CDKN1A, CEACAM1, CEACAM5, CPE, CRNN, CST5, CTSV, CXCL10, CXCL11, CXCL13, CXCL17, DLL1, DNER, EIF4EBP1, EPHA2, ESM1, FADD, FCRLB, S100A12

Column: pr6c00445_si_002.pdf-2-FGF-5
Genes (23): CXCL1, CXCL8, FGF19, FGFBP1, FOLR1, FOLR3, FURIN, GDNF, GPC1, GZMH, HGF, ICOSLG, IFNG, IFNGR1, IGF1R, IL2, IL2RB, IL4, IL5, IL6, IL7, ITGAV, ITGB5

Column: pr6c00445_si_002.pdf-2-FGF5
Genes (28): CXCL1, CXCL8, FGF19, FGF21, FGF23, FGFBP1, FLT3LG, FOLR1, FOLR3, FURIN, GDNF, GPC1, GZMH, HGF, ICOSLG, IFNG, IFNGR1, IGF1R, IL1A, IL2, IL2RB, IL4, IL5, IL6, IL7, ITGAV, ITGB5, LGALS1

Column: pr6c00445_si_002.pdf-3-IL10
Genes (16): CSF1, IL10RB, IL12B, IL13, IL17A, IL17C, IL18, IL20RA, IL33, KLK11, KLK13, LIF, LIFR, LYPD3, MIA, MSLN

Column: pr6c00445_si_002.pdf-3-IL10_1
Genes (27): CSF1, IL10RA, IL10RB, IL12B, IL13, IL15RA, IL17A, IL17C, IL18, IL18R1, IL20, IL20RA, IL22RA1, IL24, IL33, KLK11, KLK13, KLK14, KLK8, LIF, LIFR, LYPD3, MDK, METAP2, MIA, MMP1, MSLN

Column: pr6c00445_si_002.pdf-4-Unnamed_1
Genes (25): CD244, CD274, EGF, ERBB2, ERBB3, ERBB4, KITLG, MMP10, NECTIN4, NRTN, NTF3, OSM, PODXL, PPY, RET, RSPO3, S100A11, S100A4, SCAMP3, SEZ6L, SIRT2, SLAMF1, SPARC, STAMBP, TGFA

Column: pr6c00445_si_002.pdf-4-Unnamed_2
Genes (27): CD244, CD274, EGF, ERBB2, ERBB3, ERBB4, KITLG, MMP10, MUC16, NECTIN4, NRTN, NTF3, OSM, PODXL, PPY, RET, RSPO3, S100A11, S100A4, SCAMP3, SEZ6L, SIRT2, SLAMF1, SMAD5, SPARC, STAMBP, TGFA

Column: pr6c00445_si_002.pdf-5-ST1A1
Genes (24): CD40, CD5, CD6, CD8A, FASLG, GPNMB, LTA, LY9, SDC1, TCL1A, TFPI2, TGFBR2, TLR3, TNF, TNFRSF11B, TNFRSF4, TNFRSF6B, TNFRSF9, TNFSF10, TNFSF11, TNFSF12, TNFSF13, TNFSF14, TSLP

Column: pr6c00445_si_002.pdf-5-ST1A1_1
Genes (25): CD40, CD5, CD6, CD8A, FASLG, GPNMB, LTA, LY9, SDC1, TCL1A, TFPI2, TGFB1, TGFBR2, TLR3, TNF, TNFRSF11B, TNFRSF4, TNFRSF6B, TNFRSF9, TNFSF10, TNFSF11, TNFSF12, TNFSF13, TNFSF14, TSLP

Column: pr6c00445_si_002.pdf-6-Unnamed_1
Genes (9): ABL1, FLT4, LYN, TNFRSF19, VEGFA, VIM, WFDC2, WIF1, XPNPEP2

Column: pr6c00445_si_002.pdf-6-Unnamed_2
Genes (11): ABL1, FLT4, KDR, LYN, PLAU, TNFRSF19, VEGFA, VIM, WFDC2, WIF1, XPNPEP2

Column: pr6c00445_si_002.pdf-8-Assay_name
Genes (20): CA9, CCL11, CCL13, CCL7, CX3CL1, ESM1, FGF19, FGFBP1, GDNF, HGF, IL4, KLK11, LIF, MMP10, NRTN, OSM, PPY, TFPI2, TNFRSF11B, TNFRSF6B

Column: pr6c00445_si_002.pdf-9-CTSV
Genes (21): ADA, AXIN1, CCL2, CCL23, CDCP1, CXCL10, CXCL11, CXCL8, ERBB4, FOLR1, FURIN, IGF1R, IL6, IL7, NECTIN4, S100A12, S100A4, TNFRSF9, TNFSF14, WIF1, XPNPEP2

Column: pr6c00445_si_002.pdf-10-Assay_name
Genes (5): CCL28, CD8A, FADD, IL17C, IL7
